Paper: PMC11762130
Source: Rummagene, which extracts columns of genes from supplementary tables. Genes are given as human symbols even where the study used another organism, and not in the table's order.

Column: biology-14-00092.nxml-Table_1-Gene
Genes (5): FOXO3, GHR, BPIFB4, SIRT1, APOE
